Gene lists read by software from the paper's tables and supplementary files (Rummagene). Names were converted to human gene symbols, whatever the organism studied; row order is not kept.

Genes (1073): TJP1, SLC30A9, USP32, TAP1, SLC38A2, SPG21, NPEPPS, ZDHHC17, LEMD2, FAM135A, UBE4A, SNX14, CHAF1B, RAE1, NOP14, GLUD1, TMEM209, DLAT, IPO5, GDI2, TMEM51, SLC2A1, RPS27L, PON2, RDH11, STX18, SPCS2, CCDC138, SNX6, NOTCH2, ARHGAP1, PIGK, LPCAT1, ARF3, SLC6A8, CENPV, SAR1A, ARFGAP3, ALDOA, RP2, TPM1, VANGL2, TM9SF4, TRIM56, KCNB2, TYW1, VPS13B, STT3B, GBF1, RAB29, ERBB2, ATP6V1F, TMEM201, DENND4C, FKBP4, WDR75, EMC4, TARS2, NUP188, SCFD1, ARPC3, PCYOX1, MOSPD2, SLC16A1, NEDD4L, FAT1, HSD17B12, SEMA6A, SLC19A1, SCAMP2, PRPF40A, PIN1, SPCS1, IDE, PIGS, LSG1, HM13, LNPK, ARF6, ALDH18A1, SLC3A2, SLC20A1, DNMBP, NCKAP5L, CYP51A1, ACOT9, SNAP23, GART, LBR, PHB1, GOLGA5, COPB2, PCMT1, ALG5, PNPT1, GOSR2, ITGA6, TMTC3, FAM234A, NUP210, NFXL1, TMEM43, SLC25A17, MGST1, ROR2, TUFM, MRC2, COG2, PHB2, MTDH, ARPC4, RAB13, RTN4, CNNM4, BRI3BP, JUP, PRPS1, TAP2, C2CD2, ARL8B, PHC2, NOTCH1, UNC5B, TMED7, MYL6B, SRM, DLD, RALY, AHCY, ALDH3A2, ANKRD46, UBE2J1, NDUFAF4, ITM2C, SEMA4C, HMGN2, ANXA2, ZMPSTE24, CTNND1, JAK1, ACTR3, SLC29A1, OSMR, AUP1, WDR1, MCU, ACP1, BOP1, SEC61B, HAUS6, SMPD2, SURF4, NBAS, GPAT4, KCNN4, SDHB, GOLGB1, SON, KDSR, SMG7, DNAJC3, ITGB5, AGPAT5, TM9SF2, STOM, RAB11B, TENM3, HACL2, TBL3, SUCLA2, AGPAT1, H4C16, ATP2B4, EMD, GGCX, SLC25A5, FANCI, CAPN2, LMAN2, RPS5, ARCN1, AAAS, KYNU, ZDHHC13, AFG3L2, LPCAT2, CSNK1G3, CERS4, ALG9, YARS1, MRRF, CLCC1, LETM1, ERC1, EIF2S1, PPIH, PMPCB, SGPL1, ATP1B3, PDXDC1, TMEM263, ENTR1, MLF2, UBQLN4, USP33, CLTC, RPL23A, ARL13B, SLC7A5, ADGRL2, HSD17B11, ATP2C1, ATL2, NUP98, RHBDD2, CEP55, ATP5F1D, PFKL, SYAP1, TOR1AIP1, NMD3, NUP133, SCYL1, RHBDF2, COMT, FOXK1, AP3M1, NCOA5, TMCO1, ATP2A2, SRP19, FBL, PDZD8, SDHA, SCAMP3, SREBF2, COLGALT1, FAR1, LRP8, SCAP, TOMM40, RBM42, MTREX, VPS13C, SMOC1, STING1, ANKLE2, MIF, HLA-A, CDC42EP4, ELOB, PSMB5, GINM1, EGFR, DHCR7, GOLGA4, TTC4, CDCA3, P4HB, USO1, NARS1, PPP1R9A, EPPK1, VPS26A, DBT, RHOT1, SLC35F2, AARS1, ZC3H15, THOC5, HYOU1, B2M, TMEM214, SPTBN1, RNF149, IKBIP, TOMM70, PHGDH, TRAPPC8, EPHA7, GPRC5C, MYO1B, AGPAT4, DNAJB11, HAUS5, ACBD3, ADCY9, WLS, ARL6IP5, ABHD12, SEC61A1, UGT8, WRN, ACTR2, ALG3, BUB3, ACADVL, SEC22B, MBOAT7, USP11, TMEM59, TTC1, ZW10, FLVCR1, WDR43, ITPR1, H2AC12, UBQLN2, POMT1, FAF2, TNFRSF10B, ASNS, SENP2, EFNB1, VPS16, LRRC8A, NETO2, FSCN1, VPS51, MIA3, EFHD1, ERLEC1, ATP13A1, GLO1, YKT6, DHX57, MACO1, SLC27A4, CEMIP2, GOSR1, GK, NOP56, ADAM9, NBEA, YIPF5, FLOT2, NCBP1, CACHD1, SRPRB, PRKCQ, CYBA, WFS1, APP, BBS2, RHOA, NDUFA5, CBR1, PIGO, SLC39A14, PSMD4, OSBP, HSPA5, PIGU, ACSL3, SEC11C, TTI1, VPS13A, PAFAH1B1, NDUFV3, LPGAT1, TMX3, CEP131, CSE1L, CEP72, EPHX1, DYNC1I2, MAD2L1, ATP6V0A1, CYRIB, HAUS2, CDIPT, CYB5R3, CSTF2, ZDHHC5, YIF1A, SLC25A1, ETFB, ETFA, LMAN2L, EMC9, RCC1, NCEH1, PPP1R15B, UFD1, SAMM50, SRSF10, SLC25A4, TMEM259, TECR, SEC31A, BSG, DDB2, UBA1, SEC24A, TMEM205, SLC4A7, COPG1, GCC2, RAB11FIP5, VPS45, HSPA4L, NOL9, POLDIP2, HSPD1, DEGS1, AIFM1, PCDH7, TP53, POLR1B, ATF6, PRDX3, EEF1A2, EBP, UFSP2, REEP2, ERGIC1, PRKCA, CPNE8, HAUS4, PDE3B, HSPA1A, SPTAN1, TIMM44, ARF4, VDAC2, ISOC1, TRIM13, OSBPL11, SEC63, SLC30A1, ABCD3, AP2A2, RDX, MSH3, RAB3GAP1, SUN2, TMED8, BUB1B, CNTNAP1, FNDC3A, ATP6AP1, CD99, HSPA6, DYNLL1, EMC7, PWP2, IQGAP1, CDKAL1, RCN1, SLC35E1, COG3, SEC11A, SLC25A3, DYNLRB1, COG6, SCAMP1, SNX5, SFXN4, KARS1, RAB27A, GHITM, LRIG3, PRDX5, GPHRA, PDCL, UBE2S, ALG11, RAI14, TRAPPC12, ANTXR1, KTN1, TTC17, NDUFS1, EPHA2, ARFGEF3, ERP44, ATP6V0C, NPTN, TMEM131L, SLC26A2, RINT1, HMOX1, SNX3, HNRNPR, ESYT1, SLC6A15, PRKCI, SACK1B, SEC16A, GRSF1, PLRG1, LRBA, GCC1, TMEM165, NHERF1, NDUFA10, IP6K1, VAMP7, ELOVL4, ATP9A, ERGIC2, HEATR1, RCC2, AKR1B1, PFAS, SEC13, CANT1, ARF1, ARPC2, SLC39A10, ACTN1, DPP9, KIRREL1, JAG2, TM9SF3, CLPX, DDX39B, RABL3, PREB, HOOK3, SPTBN2, NEMF, PRAF2, PALD1, HLA-B, ARPC1A, LRRC8E, GOLGA3, DCAKD, NME3, TMEM87A, ARF5, AGPAT3, NOTCH3, LMBR1, HSP90B1, ORMDL2, RCN2, ADAM17, SLC20A2, GOPC, AP2M1, STX8, EZR, NECTIN3, NDC1, LMNB1, SAR1B, SCARB1, CLPTM1L, EPHA3, CAMLG, KRT2, RAB3B, ACTR10, DAD1, NISCH, SNTB1, SMPD4, RAD23B, PTGES3, MARK3, STXBP3, COX5B, PEX5, ALDH2, FHL1, TRPM7, MYADM, STX12, PTPN2, CPS1, PSMC1, UTP15, TACC1, ROBO1, EARS2, IPO4, MFGE8, CANX, RAVER1, NUMB, TBC1D22B, SPINT2, ABCC1, RAB5C, CPT1A, YIF1B, SDCBP, PABPN1, ANGEL1, RTN1, AXL, DAG1, STX16, PLXNB2, GRAMD1A, CAND1, GPI, HACD3, XPR1, EIF2AK3, CERS2, TRIM4, WDR20, RER1, LDHB, MTR, DERL1, NSDHL, TRA2A, RAB34, UNC93B1, USE1, SLC35F6, EMC8, RFT1, GPAA1, NUP93, LDHA, WDR3, ITGA3, PTRH2, ARHGDIA, SNX27, FAU, CRK, MLEC, PKD2, ST7, TUBB2B, SIGMAR1, IFNGR1, MTHFD1, ATP13A3, CHTOP, SNX2, SPTB, COG4, NDUFA6, BANF1, DARS1, ITPRIP, PFDN1, TMEM33, MFSD8, LMNB2, ERMP1, STBD1, SPCS3, LLGL1, RAB6A, BIRC6, PPIB, SEC23A, ERN1, HACD2, DHRS3, DDX39A, CPOX, LRP10, ADIPOR1, MPC2, GNAS, MPP7, MON2, HERPUD1, PSMA3, DPY19L1, TUSC3, ERGIC3, RPL35A, POM121, RAB11A, RPL37A, RAN, HAUS1, ACSL4, POR, RAB18, ISCA1, STEAP3, PDIA3, SREBF1, CHP1, SPECC1L, NDUFA12, CLCN7, NCBP2, ECHS1, CNP, UQCRB, SEC24C, EIF4A1, SLC9A1, NUP35, MYO1C, CDK5RAP3, SNRPD1, TRIP11, PLXNA1, ASPH, SLC12A2, RPS27A, TTC28, MRPL14, REEP4, PRORP, UBXN8, CRKL, ZC3HAV1, ERLIN1, CFL1, MYOF, DHPS, TPM3, PFN1, THOC1, SLC12A6, MID1, NACA, ST13, PTPRG, COXFA4, SLC35B2, ALAS1, CTDSP2, DST, MCM7, PSMD3, SOAT1, VMA21, VEZT, EPHB4, ARL6IP6, DLST, ABCA3, RPL13, TMX2, SORD, LNPEP, EI24, FDFT1, HADHB, GRIPAP1, DPM1, LPCAT3, NPLOC4, VKORC1L1, MRPL12, TTC27, BAG2, SEC23B, EFNB2, SLC12A4, ARL1, MYO5A, CUL2, AGTRAP, LMF2, DNAJC11, CISD2, CARM1, RAB10, CBX5, TRIM3, PICALM, CPD, LRP5, STX10, MARCKSL1, ATP1B1, DSTN, MKS1, GNAI3, ATP1A1, AMFR, DNAJC7, SRP14, RUVBL1, PKMYT1, TOR1AIP2, MPDU1, AP2B1, IBTK, C2CD2L, EIF4E2, PCNX3, CERS6, EMC3, ARFGEF1, APLP2, EIF5A, SLC5A6, CNNM3, SCD, NCAPD2, PRKCD, HAUS8, HOMER1, STX5, SUGT1, EIF4ENIF1, ERP29, FNDC3B, SLC39A11, ZFPL1, ADD3, FZD6, ACLY, MRPL16, SLC12A7, PLS3, SNAP47, DHRS1, CCDC47, YES1, KIAA0319L, PTPN9, HLA-C, SLC25A6, ASIC1, P4HA1, DSG2, ACACA, AK4, SAP18, TMPO, BASP1, SLC1A5, NDUFS2, SLC30A6, MET, GORASP2, DNAJB12, FRAS1, SSR1, SELENOS, HAX1, CLPTM1, MAGT1, YIPF3, MPZL1, SCYL3, SLC30A5, RETSAT, ATF6B, ITM2B, SLC4A2, CDK5RAP2, MYH10, RPL36AL, UBXN4, ANO6, TMEM160, IGF2R, MARK2, ARPC1B, RAB3GAP2, ATP11C, SLC7A1, PFKP, OXA1L, PSAP, GLG1, VAPA, LRRC59, NCSTN, SLC25A11, RHOT2, THEM6, SMU1, SPTLC1, PLD1, ESYT2, ATP6V0A2, HNRNPA1, STAM, PCNA, PRR11, HSPA1B, XPO5, ATP6V0D1, PRDX4, MYH14, ITPR2, SUN1, SYNE2, H2BC11, RBM14, KRT10, HAUS7, ATP7A, LGR4, FADS1, PCK2, WDR11, LCLAT1, WDR41, ITGAV, DDX50, EIF2B5, STT3A, RAC1, STOML2, RACK1, TOP2A, REEP6, RBM4, TRPM4, SLC30A7, VDAC1, TM9SF1, PODXL2, GIGYF2, SNX17, ECE1, PLD3, CKB, PRXL2A, VAPB, DDRGK1, PGRMC2, RAP1A, TRMT10C, IMPDH2, PTDSS1, SLC38A1, EIF6, PRMT5, MRPS17, DSP, DHRS7, RPS4Y1, KRT19, TMED2, PNPLA6, PIGT, SGTA, ATP5MF, PGD, MAZ, ABCC4, NBN, VAMP3, TPM4, DHCR24, SLC25A10, ALB, APPL1, CNBP, ERO1A, ACBD5, CLGN, PDIA6, CTDSP1, TMX4, NEK7, NLE1, LMNA, RRBP1, HSD17B4, STAM2, OSBPL8, LONP1, MCM4, CYB5A, FAM91A1, IL6ST, TMEM120B, DEK, PTPRJ, MACROH2A2, LRWD1, VRK2, OGA, TMEM131, TBK1, CPNE3, PSMD1, EEF1G, CDC42EP1, POLDIP3, SLC7A11, RAB21, CALU, SHTN1, ACTB, TMEM147, RAB14, NUDT19, ARV1, VMA12, QSOX2, FTSJ1, ACOT7, LEMD3, SRPRA, UCHL1, VMA22, DCTN4, GGT7, LRP6, EPN2, HSPA8, TTLL12, SACM1L, TARS1, HMGCR, ABCE1, PBXIP1, TGOLN2, NUP58, APPL2, WDR18, TBL2, UBR4, DCBLD2, ROR1, NDUFA13, TMEM161A, GRPEL1, CYLD, TMX1, BLZF1, LACTB, UFL1, STIM2, ALCAM, RETREG3, ATP2B1, AIP, RAB8A, AHCTF1, AP2A1, HINT1, NOL10, ATAD3A, SNRPB, PACSIN3, SPTLC2, EMC6, APBB2, SLC27A2, VAT1, NUP42, BAG5, VANGL1, H2BC12, MYO1D, SLC33A1, CXADR, SRSF6, COPA, SARAF, HAUS3, CD44, RPN1, ATRN, PRPF19, CALM2, UGGT1, KIAA1671, FASTKD2, TMEM109, INF2, JPH1, ITPR3, BAX, SSR4, RBM11, GGA3, DERL2
Column: 12859_2024_5690_MOESM2_ESM.xlsx-S1-Unnamed_3

Genes (865): MKS1, DLD, TMEM160, SAR1A, RDH11, SRP14, PHB1, CBR1, GHITM, DERL1, GGA3, MYH10, ARF3, WDR11, KDSR, CSTF2, TRPM7, USO1, TACC1, PTDSS1, PKD2, PFKP, DYNLL1, RCC2, DHRS7, COLGALT1, MPP7, IKBIP, GIGYF2, SSR4, RTN4, SNRPD1, DPM1, SEC16A, NEMF, ATP9A, ARFGEF1, XPO5, RAB11B, HMGCR, ITGAV, ARF1, CXADR, TMEM109, TMEM205, SRPRB, HSPA4L, HOOK3, NDUFA10, EFHD1, RHOT2, BOP1, RPL35A, TM9SF4, DYNLRB1, KTN1, ERGIC2, SLC25A11, VDAC1, UFD1, STX10, TTI1, SLC30A7, DARS1, CPNE3, RCN1, ELOB, SCFD1, TRIM56, MFGE8, UTP15, RAB14, TPM4, UFL1, SLC39A10, MACO1, HAUS5, VEZT, PMPCB, PNPLA6, TAP1, PDZD8, EIF6, SDCBP, HACL2, SNX27, NHERF1, TMPO, SLC5A6, TM9SF3, RDX, TRA2A, TMEM43, SPCS2, ATF6B, PRDX4, HSPA8, TBL2, PRMT5, SPECC1L, PLRG1, CISD2, CAPN2, TRPM4, PTPN2, PSMB5, KIAA1671, SLC35E1, ALDH2, VAPB, FOXK1, RETREG3, VPS26A, CYRIB, MBOAT7, PHGDH, SMG7, GDI2, OSBPL11, RTN1, DNAJC11, WDR75, SCYL1, P4HA1, LMBR1, SPCS1, SPTBN2, TGOLN2, RAB8A, MRPS17, NUP210, POLDIP2, ATP1B1, TTC1, GPRC5C, TBL3, HACD2, TUFM, NCAPD2, UBE2S, RHOA, YIF1A, MARCKSL1, NDUFS2, CUL2, ABCE1, SLC30A1, BAG5, DPP9, SLC25A4, LEMD3, AGPAT5, CYP51A1, STX18, CANX, MGST1, FKBP4, RPS5, MARK2, SYNE2, ABCC4, PIN1, LDHB, SLC1A5, STT3A, ZC3H15, PAFAH1B1, VAMP3, H2BC12, ACACA, LMNB2, HAUS3, ERLIN1, CDKAL1, RAI14, NOP56, SEC24C, EPN2, SMU1, SPTLC2, NPEPPS, PFN1, RPL23A, TAP2, STXBP3, ATP6V0C, PKMYT1, FAF2, AIFM1, EMC4, FLOT2, COG4, SRPRA, SLC16A1, COX5B, B2M, SNX5, DAG1, PEX5, CBX5, TRIP11, CDC42EP1, FZD6, PDIA6, RPL37A, LPCAT3, TM9SF1, STX12, RNF149, CDIPT, YIPF5, ATL2, CALU, PRDX3, UGGT1, TRIM4, SCAMP3, HSP90B1, PHC2, ALDOA, RACK1, FDFT1, DERL2, SAP18, SARAF, CLPTM1, OSBPL8, GPI, FAR1, PRKCD, ESYT2, STX16, KIRREL1, ATP6V0A1, CLGN, CERS2, ANKLE2, PRORP, RFT1, DNAJC7, AGPAT3, ITGB5, FBL, STOML2, SFXN4, SLC27A2, SEC22B, WRN, RABL3, TMEM131L, PLD3, NCOA5, PIGU, PFAS, SENP2, DHX57, EPPK1, VAMP7, BASP1, NUP133, SEC31A, CHAF1B, SHTN1, ADAM17, NACA, CALM2, HNRNPR, ASPH, VPS13C, GNAI3, PRXL2A, EFNB1, ROBO1, ANTXR1, SUGT1, ITPRIP, KRT10, VDAC2, DCAKD, SLC12A7, YKT6, ATRN, TMEM87A, TTC17, WDR3, JAK1, TRMT10C, NUP98, TMX3, OSMR, RAP1A, VAPA, CSNK1G3, RAB11FIP5, HSPA1A, NCBP1, SLC2A1, PABPN1, SLC7A1, REEP2, ARL6IP5, CYBA, CNNM3, RPN1, GRAMD1A, LRP10, YARS1, ARHGAP1, RER1, RPS27L, TJP1, GOSR2, OGA, NBN, AHCTF1, SGTA, VPS16, ARPC2, DLAT, TMEM165, SACM1L, USP33, RP2, DSP, COG3, SLC7A5, MTREX, ATP2B4, RINT1, CANT1, DEK, PSAP, PCYOX1, ATP6AP1, FAM135A, YES1, SEC24A, SLC25A5, YIF1B, VAT1, ATP5F1D, ATP6V0D1, HAUS1, COPB2, RBM42, POR, EIF4ENIF1, ESYT1, SON, HAUS7, ST13, PIGK, RBM4, SNX14, ADCY9, ATP2B1, FTSJ1, VPS51, AARS1, TMCO1, RCC1, UBR4, SLC6A8, STOM, DAD1, AIP, CPD, ABCC1, COMT, DDX50, SLC25A3, AMFR, CLPX, PSMD4, UNC93B1, PIGO, CYB5A, ACBD5, TTC27, GPAT4, MYH14, TP53, TBC1D22B, TPM1, ERMP1, RAC1, SLC27A4, VPS45, MYO1C, LEMD2, LMNA, THEM6, GOLGA4, LPGAT1, PIGT, HYOU1, EPHX1, ACTR2, TRIM13, ATP13A3, PRPF40A, STAM2, UBE4A, RPS27A, ANXA2, RAB11A, NCEH1, CPOX, UBA1, SOAT1, STT3B, PLXNB2, TMX2, TMEM59, ZC3HAV1, SDHA, COPA, SUCLA2, ECE1, PIGS, TM9SF2, TUBB2B, NDUFS1, KIAA0319L, SURF4, UBQLN2, PDE3B, EIF2B5, RHBDD2, CLTC, MRC2, DST, PSMD3, APLP2, EPHB4, CD44, ARL1, TMX4, CHTOP, ATP2A2, PRPF19, MRPL12, SPTAN1, DHCR24, SPTBN1, NUP188, LMNB1, ARV1, LBR, GRPEL1, MRPL16, SUN2, AAAS, TMX1, BLZF1, CDC42EP4, FHL1, DDX39A, EFNB2, FASTKD2, IGF2R, DSTN, EIF5A, MTHFD1, SCD, NDUFA12, RAB3GAP1, CERS6, ITM2C, MIF, SPINT2, NDUFA5, MTR, TMEM214, SLC35B2, KARS1, ETFA, MSH3, PPIB, ERP44, AP2A1, ATP11C, NUP35, JUP, ERC1, GRIPAP1, CLCN7, SREBF1, ARL8B, HSPA1B, PPIH, BSG, TMED2, HADHB, SEC13, PRDX5, USE1, SNRPB, AGTRAP, COXFA4, HEATR1, TPM3, SSR1, TUSC3, MCU, ALG3, DDX39B, GBF1, NCBP2, SPTB, SLC12A4, LMAN2, VANGL2, SAMM50, IMPDH2, NSDHL, ZMPSTE24, PFKL, TMEM33, CSE1L, UQCRB, RAN, ITGA3, VRK2, HSD17B4, EARS2, RAD23B, TMEM263, PFDN1, CARM1, PTRH2, SEC61B, EMC3, MACROH2A2, SCARB1, ACSL3, GGT7, EMD, SMPD4, P4HB, NOTCH2, ACTR3, CPT1A, RAB34, DDB2, DHCR7, PBXIP1, MYO1B, REEP6, CD99, MAGT1, PSMC1, PDIA3, APP, ADAM9, GPHRA, RAB6A, MYOF, UGT8, GNAS, HSD17B11, ALG5, ZDHHC17, SLC38A1, ALDH3A2, BAG2, TOR1AIP2, STX8, BUB3, PWP2, SIGMAR1, NDUFV3, NCSTN, ATP6V1F, PRPS1, ATP13A1, NDC1, PDXDC1, VMA21, SEC11A, MPDU1, ANGEL1, ARFGEF3, NOTCH1, LRRC8E, SNTB1, PRAF2, ACTN1, CFL1, JAG2, ACLY, ARF6, RCN2, ITM2B, MPZL1, RETSAT, TTC4, PLS3, SRSF10, RPL13, FANCI, CYB5R3, FNDC3B, CLPTM1L, TARS2, AXL, NOP14, WFS1, SCAMP2, ZFPL1, QSOX2, CRKL, PCMT1, NBAS, ARF5, CNBP, BIRC6, RAB21, DYNC1I2, COG2, ATF6, NOL10, NUP93, TECR, AKR1B1, SLC30A9, ARCN1, THOC5, CDK5RAP3, SLC35F6, NUMB, CHP1, INF2, HAX1, LRRC8A, NOL9, HACD3, APPL2, HMOX1, HSPA5, CERS4, RALY, COPG1, ITGA6, CTDSP2, EMC9, STING1, UBQLN4, RRBP1, HLA-B, NDUFA13, PLD1, COG6, POM121, ACP1, EGFR, NPLOC4, SLC25A6, ADGRL2, HERPUD1, NME3, EEF1G, LRP5, NDUFA6, ERGIC3, OXA1L, ACOT9, SRSF6, KRT2, LPCAT2, AP2B1, SLC20A1, RBM14, H2BC11, RAB10, NUP58, ETFB, RAE1, SEC61A1, TIMM44, SLC38A2, EEF1A2, NOTCH3, HSPA6, SPTLC1, EIF2S1, CEP55, ERLEC1, MLF2, ERP29, CRK, SLC25A1, MIA3, MON2, HMGN2, DNAJC3, GRSF1, GPAA1, ERBB2, RAB18, MAD2L1, ZW10, HM13, TBK1, NPTN, PGRMC2, NARS1, ABHD12, VKORC1L1, PTGES3, CDK5RAP2, IPO4, GOSR1, AFG3L2, RPL36AL, IL6ST, TNFRSF10B, SPG21, DNAJB11, HLA-C, TMED7, PTPN9, PDCL, ATP1B3, TOMM70, MTDH, CNP, ATP1A1, ALB, SDHB, NEK7, GLUD1, SEC63, ARPC4, CAND1, DNAJB12, CPS1, DSG2, ARHGDIA, GORASP2, CLCC1, TARS1, SRP19, PON2, EI24, AP2A2, TOP2A, HLA-A, VANGL1, LRRC59, ARPC1B, TMEM161A, FAT1, EPHA3, SNAP23, HAUS8, CCDC47, GGCX, TOR1AIP1, YIPF3, ATP2C1, RUVBL1, MYL6B, GLG1, AHCY, PHB2, ERO1A, GOLGB1, PSMD1, DLST, ATAD3A, BANF1, CKB, FAU, GOPC, LONP1, NUP42, SPCS3, MCM4, BAX, SLC4A2, IPO5, PRKCA, WDR18, WLS, SLC7A11, PCNA, CTNND1, LACTB, TOMM40, LLGL1, EZR, NDUFAF4, ANO6, NISCH, LMF2, SLC25A10, AP3M1, EMC7, CNTNAP1, SELENOS, LDHA, EBP, AGPAT1, SEC23A, ACBD3, TMEM259, CYLD, ABCD3, LNPK, MYO5A, SGPL1, GART, ARF4, IFNGR1, SNX3, PSMA3, PRKCQ, H2AC12, FADS1, H4C16, ACSL4, ENTR1, MCM7, AP2M1, WDR20, MRPL14, USP11, LPCAT1, HAUS4, MLEC, PRKCI, CAMLG, PREB, LETM1, HAUS6, SLC39A14, RHOT1, HNRNPA1, STEAP3, EIF4A1, RPS4Y1, ERGIC1, HSPD1, RAB5C, NCKAP5L, ARL6IP6, SUN1, SLC3A2, HSD17B12, IQGAP1, ATP5MF, DPY19L1, ACTB, SNX17, NEDD4L, EPHA2, THOC1, GCC1, AUP1, KRT19, IDE, ALDH18A1, RAB13, STX5
Column: 12859_2024_5690_MOESM2_ESM.xlsx-S3-Unnamed_3

Genes (1863): GABARAPL1, TRIM28, E4F1, DUSP6, CDCA8, GMNN, PTPRN, CCDC12, CTTN, MAPKAPK2, LIN28A, CSTA, CHRNB2, MRPL51, GIT2, ZNF414, KLF5, PRKACB, USP5, SF3A3, ID2, MRPS33, FOXO3, EEF1AKMT3, ATG4B, FBXW7, NR3C1, FARSB, GAN, KRT75, FADD, UIMC1, ZNF417, VPS72, BIRC3, CASP14, THOC7, FFAR1, S100A9, JMJD6, MACF1, CPSF6, CENPB, RAD51, NEUROG3, CDC14B, ADSS2, DTNBP1, ANKRD55, YLPM1, IARS1, MTOR, STAT5A, TRAF6, GTF2E2, MAPK7, RHOV, MRPL38, SCO1, BACH1, HNRNPCL2, ADNP, RPUSD3, PDGFRB, KLK15, BLMH, UBE2D3, FANCC, JUNB, SF3A2, KRT15, NDN, POLR3B, WDR33, FPR2, PAX6, NCR3, INSIG2, PPARG, PRR20E, SUV39H1, MSH2, TRIM68, TNRC6C, NCAPG, OPRL1, UFM1, CCND1, FAM110A, PAX8, EMILIN1, TCF3, TBCD, CPVL, CACNA1A, CBX6, ATG13, S100A2, HLTF, MRM1, CSK, SGO1, MTNR1A, NOM1, ULK1, ZNF76, P2RY10, DAZL, TTN, NUF2, LMBR1L, SNW1, MED4, KRTAP12-2, H3-3A, BIRC5, RXRA, CLK2, CKS1B, MRPL47, ARHGEF7, POLR1D, SFTPC, TMPRSS4, RELA, PTN, PIGH, DCAF4, CHRNA4, PITX1, COPS8, RANBP2, AMBRA1, CHEK2, UPF2, TRIM55, BCLAF1, CFAP184, RUNX1, UBE2E1, VPS28, RHOJ, MRPL4, PUM2, PSMC5, MAPK14, CALM1, UACA, RASA1, ZBTB48, FLNB, STX11, H2BC3, CCND2, LDLRAD1, NES, CDK6, CTNNBL1, SURF1, TAF15, SATB1, LHX2, RNF168, CREB3, NDUFAB1, BLK, MAP4K4, LZTS1, ENKD1, MRPS16, MED22, PDS5B, CDC14A, ATP6V1B2, DDX46, ATP6V1H, YBX2, LUC7L3, CCT4, PEX3, RARS1, REST, HMG20A, KLF4, RFC2, FOXL1, RIPK4, CCDC33, FSD2, ANKFY1, DDX56, LY86, MAP3K5, HIVEP1, ATG7, SGTB, TTC9C, PCGF5, RAMP3, ZC2HC1C, NEK2, FOXA1, NEFM, DRD2, SOCS3, NPAS1, CEP170, PLCG1, TLN1, FASLG, PUM1, NGRN, PICK1, ZBTB24, LCN2, DNAJC8, HDGF, SLC10A6, TUBB3, ESR2, GTF3C5, HELLS, LCA5, DUX4, AMOTL2, CLTB, DTX2, SETD1A, BCL11A, RTF1, CGAS, MMS19, RNF31, LAT, KRTAP11-1, HLA-DQA1, DNAJC13, VIRMA, CRYAB, FEN1, PRKCB, SYK, ACOT1, ZC3H13, ATF2, SOCS2, XAB2, P2RY8, MME, BOD1L1, MLST8, RBBP8, PCK1, SLC39A9, PTMA, TCEA2, PPP5C, CCNF, MRPL35, FARSA, PSMD14, SNRPA1, FLAD1, SSMEM1, TAF12, APOD, ARHGAP36, LIN28B, KLRD1, BRD1, EIF2B3, ZNF587, SPRY2, WDR59, GGA1, KPNA3, CUL9, YWHAB, LSM2, LCK, SAFB, TP63, TRIM11, SH3GLB1, TBP, HCK, MAPK8, SAP30, LHX4, CLEC4E, MEAF6, DGCR8, CHCHD4, RNF4, UBE2E3, ARAF, H2AC17, P2RY6, CRX, AARSD1, RBPMS, TMEM25, LSM7, MEN1, COPS6, MAGEA6, FBXW5, ADSL, FAM161A, RNF151, SIN3A, MSI2, TET2, SIK2, ZC3H10, RPS6KA1, XRCC1, MUS81, FGF8, ST14, RIN1, TAF9, HAT1, CEP162, GPATCH4, LUC7L2, UCHL3, E2F1, SOX5, GYPA, MMAB, RBCK1, H1-7, ECPAS, GABPA, MED21, MNDA, CD79A, PTPN6, NAP1L1, CDK19, APOBEC3D, RGS20, YAF2, TACSTD2, LARS1, RBM4B, LYZL1, CEP57, EP300, MISP, RNGTT, PTCH1, CENPQ, POLR2I, TNS2, GLI1, SRRM1, ASS1, UBR1, ANPEP, RBM17, PNMA2, DDX42, HSD17B13, RANBP1, CDK15, ISY1, MYO1E, CDKN2AIP, AXIN1, WWC1, KRT35, RASSF1, HOMER3, PAX9, ADRB2, OMA1, YPEL3, GABARAP, DHX36, PIP4K2A, KIFAP3, AQP1, TPX2, ERBB3, UNC119, CEP19, SP7, ZC3H11A, HCCS, KIF2C, TUBA3C, DBNL, FBXO28, UBXN1, MAGEA9, ANKHD1-EIF4EBP3, DAP3, SCO2, CTLA4, TMEM17, TMBIM6, NOAZFP, COPS4, CNOT7, ATG10, LASP1, CAMK2G, CALD1, LMO4, DCUN1D1, LHFPL5, USP21, RPF1, ELF4, CALML3, PAK2, SLC22A4, CIRBP, ELF1, TGM3, DNAJB9, LARP4, CMTM5, CEP164, PRKAB2, RPS6KA3, SLC18A1, BRMS1, RPA2, OPALIN, WDR83, HNF4A, PIK3CA, ETV3, PSMB2, TUBB8, CHD7, ZNHIT2, PTH2R, NDUFS6, GID8, LRRC25, NECAB2, EPHA1, PPP4C, ELK3, SYT6, MED18, SDC2, HDAC4, KMT2D, CDKN1A, TPT1, FGF13, MED19, RNF123, LARP1B, ATF3, VHL, SART3, RRP15, ZBTB16, TIA1, SNRPD2, RND2, KPNA4, UBASH3A, DTX3, ZIC1, ASF1A, HLA-DPA1, PGAM1, MTRF1L, TNF, ATP6V1E1, EIF4E, MRPL41, BAG1, VIPR2, KRT38, RBM23, MAGEA8, LYPD3, RPRD1A, GTF2B, TRUB2, BAD, LARS2, SMARCD1, PPP1R10, SLC18A2, HNRNPA2B1, RAF1, ELF2, KCTD17, ZNF263, KIF2A, ECT2, TNFAIP3, MED28, EXOC8, TTYH1, LHX3, D2HGDH, EPN1, RPA1, B3GNT2, TPM2, ZNF408, A2ML1, KCMF1, INTS6, ZBTB38, PURG, NAGK, IVL, MCPH1, DYNC1H1, YEATS4, BRAF, TAF1C, PSMB8, UBE2N, NDUFS4, FDPS, ZFP36, KIF1C, SELENBP1, IRF2, ENY2, SLC39A6, STK24, FOXM1, DUSP14, ATP2B2, ZMYM2, USP1, SYT2, KRTAP6-3, GPR45, UBE2U, CCNE1, KLF3, EPB41L4A, COP1, SNRPE, CD274, PIP, VDR, ATPAF2, EFHC2, CUL4B, MAPK6, NEK6, NUFIP1, FPR1, LMO3, HOXA1, FHL2, NFATC1, MDM2, NMRAL1, HYPK, METTL14, MAGI1, PDCD10, S1PR1, TAF9B, EHMT2, KPNA6, PRR3, CUL4A, RYBP, DDX19B, GIT1, IL16, PHF10, SOX2, HTR3A, HECW2, CRNKL1, KAT2B, SLC30A2, SIGLECL1, MRPS34, ARMC8, RND3, MRFAP1L1, PPARD, TRARG1, TOE1, PRPF4, MRPL9, TERT, SCAF4, POU5F1, CDC25A, FCGRT, PDE2A, SYNPO, APOBEC3B, LRRC31, PMAIP1, CLASP1, GPN3, MDFI, RECQL4, PLK4, ACO2, SLC31A1, GOT1, C5AR1, MAST3, KRTAP12-3, SLAIN2, PIAS2, UBE2L6, CENPU, RBPJ, MEX3B, SKIL, DCPS, IKBKB, CYSRT1, TBL1X, PPIE, TRIM36, PUS7, BCAS2, TRIM41, PRKCZ, LRRK2, VIPR1, SMAD1, KRTAP1-3, EDC3, DSN1, POU6F2, PPM1H, COPS7A, BIRC2, TXN2, CTNNA3, TMPRSS13, SLURP1, PPME1, MAB21L2, ODF2, AZGP1, MED7, RPSA2, SPSB4, ICAM1, H4C1, GJA8, XRCC3, CDC6, DUSP23, KRTAP10-9, CFTR, CWF19L2, FBXO25, PPL, CEP290, POLR1A, RPS6KB2, METTL15, DTNA, LYPD4, PBRM1, PRG2, PSCA, WTAP, CHEK1, CCNC, RNF11, CCDC6, KXD1, LENG1, SPACA1, SF3B5, BCL2L14, STK26, MED26, ZNF326, PPP2R2D, POLR2F, TXNIP, CETN2, RBM22, RAD18, MAGEA11, MYO15B, FAM174A, FAM9B, ORC2, KRTAP9-3, NMT1, TINF2, SCN3B, UHRF2, BARD1, ARG1, HBS1L, DYNC1LI2, NBPF19, HTR2C, MAPK3, STX1A, SUB1, MTF2, ACKR5, MAPRE3, RNF115, BTNL9, GRB7, BRD7, GATA3, ELAVL2, PUF60, CLEC2B, ZNF467, BRICD5, TPTE, KLK10, IK, SETDB1, KIFBP, WIF1, NEURL4, GPR17, FBXO38, ARRB1, MBIP, COX14, ZNF688, STRN3, IFI16, RBM25, CCR1, DNASE1L1, INO80B, KRTAP10-3, NGB, PJA1, CTAG1B, KIF23, TRIP12, ARIH2, HMGXB4, CBY1, AGK, RRP8, KRAS, MFAP4, DDA1, FOXB1, CPEB1, PSMA7, KDM5C, HDGFL2, HLA-DRA, PRAME, SNCA, SCNM1, DDX52, RBM8A, DKKL1, PLP1, MECOM, G6PD, HMBOX1, PTK2, U2AF1, KLK5, GRB10, KCNA2, MRPL17, NR4A1, S1PR4, PRKAG1, ACP3, FIP1L1, TEX101, TAGLN2, FOXP1, CHCHD2, ACAD11, SRSF4, CYP2C9, CSTF3, LSM3, ANLN, WAPL, SCGB2A2, SLC39A4, CEP70, ANOS1, GPRASP2, ZRANB2, ZBTB2, TRIM24, PAM16, SLC22A9, GEMIN5, MRPS18C, RIT1, YWHAE, GCGR, CD2BP2, POLR3K, WDR76, NAF1, ENO2, RAC3, KMT2C, NME2, SNRPC, PKN3, CRY1, SMC2, PHF1, CCDC136, LRP1, HNF1B, TNFSF13B, OIP5, GET3, GPIHBP1, NOS2, UQCC1, PRPF31, HSPB8, RING1, RHOU, HSF2BP, CAMK2B, MYB, EFNA4, CLK3, CENPA, EGLN3, SLC25A12, ABCF3, SUMO1, MED6, S100P, PTP4A3, CLK1, PER2, HSF1, ANAPC2, TMEM106A, SF3B6, DNAJC30, H1-1, KBTBD7, THAP12, ARL2, ZMAT2, H2AB3, RPAP2, ATP2A1, MLF1, ADRM1, NFKBIA, UQCRQ, MYOD1, TLX3, POMK, CFC1, BEX2, PRPF3, RBM27, NMI, MRPL27, MAP2K2, PRKAR1A, SCLT1, PLIN3, NIP7, GPR152, EFEMP2, MED17, ZCRB1, PRKAA2, TSC2, CSNK2A1, PWP1, SPRTN, MAGEA3, TNFRSF1B, MCUR1, MRPL11, HSCB, PRC1, HTATSF1, DSG4, OST4, CUL5, SUZ12, TMPRSS11B, FLT3, MRPS12, ATXN10, MRPL30, UBXN7, ATG5, RCOR1, ADAMTSL4, STAMBP, CTPS1, MTNR1B, KDF1, RBM10, KASH5, PIGR, S100A7, RUNX1T1, TXN, NAA40, RPL10L, MCC, SAMD4B, BTNL2, STAT3, GMCL1, KAT5, SLC25A24, SNRPN, VCAM1, SSBP2, GTF2H1, GAPVD1, TERF2IP, PPP2CB, BMI1, ERCC6, TLX1, LUZP4, MYO5C, CDK8, SIRT6, ELK1, INTS3, FBXO6, THAP1, POU2F1, SIAH2, SH3BGRL, NIFK, SAT1, HP1BP3, ABL1, NCOA1, CLEC4D, MRPL46, RHBDD1, SCGB1D1, WEE1, FGFR4, PHAX, RUSC1, SNRNP27, GJD3, FYN, CCNT1, BPTF, SF3A1, UBAC1, RPS14, BMAL1, BECN1, TRADD, BCL7C, LAMP1, BIK, CMTR1, QRSL1, SIN3B, CDK18, YEATS2, H3C6, FBP1, AIM2, IPPK, FBXW8, PTPRR, MUC1, LURAP1, DCAF15, SOX15, CREBBP, MRPL49, SMG8, HMGN5, MAU2, RPA3, SMAD9, TFPT, UBE2D2, UPK2, CD79B, TAF6, MTG1, LDB1, ATF4, ZDHHC12, CREB1, GATAD2B, ITGA4, MRPL40, GFM2, KRTAP4-2, FGFR3, MRPL21, DACH1, CALR3, DIRAS3, SOD1, CXXC1, KRTAP5-9, TRAF5, NANOG, EN1, LIG4, TFAP4, NEDD8, DOCK8, ANKRD11, PTEN, BTBD1, HEXIM1, NEIL1, SIDT2, HNRNPA1L2, TRIP13, EAF1, STMN1, ASXL1, SORL1, SLFN11, UQCRH, PLAUR, ZNF777, ZMYM4, TOP3A, GEMIN2, RHOD, HDAC11, NCOA6, CHMP4B, DPF2, ATXN1, POTEE, COX6C, FTH1, RBM45, CLEC2D, CLPP, AQP6, PATZ1, PKN1, SIAH1, CBLB, LDOC1, SIRT7, GRK5, POLR2A, FBXO11, MRPL43, NUP50, POLR2G, GATA1, VSIG8, NLRP7, MRPL23, DIDO1, TRIM33, COPE, PTCD1, ARHGEF2, RBM7, FGD5, CEACAM8, MAPRE2, H2BC1, OTUB1, GFPT1, ZNRF4, KLF8, PDPK1, KRTAP9-2, STK16, PSMD9, TRPS1, FHL3, CCT8L2, AURKA, NSRP1, NOL12, SYNE4, CAPN1, SMC3, NAB2, NOP9, PPP2R1B, IRS4, PIK3C3, OXCT1, MANSC1, ZBTB1, FGFR1OP2, VAMP5, TRIP4, SSUH2, GLIS2, UBB, PKP1, COL8A1, ECM1, GPS1, SMARCC1, PXN, GATAD1, CCT6B, HTRA4, PYHIN1, QKI, PIAS1, ZBTB10, NAAA, DYNLL2, H2BC21, NOS1AP, CA9, KRT17, BMP4, TMEM52B, KLC3, VAV1, ZCCHC10, ANKS1A, CBY2, STRIP1, COPS7B, CREB5, HIPK2, LMO2, IKZF1, SNTA1, S100B, SKAP1, BAIAP2, STAG2, ATP1A3, HSPB1, INCA1, BBS1, UBE2H, CBX3, ZBTB35, SP110, TNFSF8, ARID5A, CSGALNACT2, ENG, ATP5IF1, CMSS1, DZIP3, MEOX2, CDK7, HIF1A, NASP, POC1A, PSMB9, IMMP2L, NTRK1, PDRG1, CUL3, DNAJC15, E2F6, CIAO1, ACTL6A, KRT5, TGM2, GPR42, CEP44, LTF, PCGF6, HDAC3, TCF7L2, CDK2AP1, KCTD10, H2AB2, ATN1, DCP1B, CDK11A, PPP2R2B, UBE2K, GPR35, PCGF2, GTF2E1, EIF3J, FOXH1, PHF12, ZEB1, TPST2, MLH1, TRIM66, ZNF444, KRTAP10-1, SMAD2, MEOX1, TRIM52, MRPS14, CALM3, EIF2B4, LGALS8, KRTAP6-1, SGCA, ZC3HC1, TBC1D4, USP2, ATG3, GPANK1, MED16, KMT2A, MED1, UBE2D4, RANGAP1, ATAD3B, ATG16L1, DHX38, CRBN, TMEM11, GATAD2A, DNAJC17, WDR77, MTERF3, PSMA4, DPPA4, NFATC2, FBXO7, LONRF1, MVP, TSG101, RHOF, MRPS18A, TCTN2, CASC3, COA7, BRD8, KLHL12, GDI1, OR2A4, TOX4, COPS2, USHBP1, DTL, RAD50, CYFIP1, CDC45, H1-6, POLR3E, WDR36, DAZAP2, PSME2, ERG, DDIT3, RSBN1, RAD51D, COPZ1, B3GAT1, TRRAP, CCDC90B, FGFBP1, ZG16B, AIMP2, RNF43, MAP2K5, GTF2I, TFIP11, OPRM1, TUBB1, ECEL1, KDM2B, RARA, SH2D4A, AIRE, FAM90A1, PAK1, CLIC4, ARIH1, CCHCR1, RND1, DNTTIP2, PLA2G10, AQP3, SPOP, CDC25B, HNRNPCL1, KRTAP6-2, TMEM67, ARID3A, OTUB2, ZC3H3, MAPK8IP2, ETS1, SYNJ2BP, EFEMP1, S100A8, CIAO2A, MRPS26, LAMP2, VSIG4, SLAMF1, HLA-DRB1, CCNA2, MED15, BRMS1L, CCNK, DMAP1, SF3B1, PAGE4, MTA1, TMEM31, DHX40, POLR3C, TRIM42, SMARCA2, SH3GL1, KHDRBS2, TFDP1, NEFL, IGBP1, KCTD3, COQ8A, FBXO32, NRSN1, KPNA1, SMARCE1, APLNR, RNF181, RNF7, APOBEC3C, METTL3, B4GALT2, ZBTB21, UPK1A, WDHD1, NCOR1, PPIF, GPKOW, OTC, PRMT6, SUGP1, FNDC5, FGFR2, TRIM63, MYL12B, RB1CC1, CLEC4A, MRPL32, NFIA, AURKB, RHOBTB2, DRC4, PTPRK, HNRNPH1, TONSL, MYC, HNRNPF, RHOBTB1, FAM168A, KMT2B, HEY1, FUBP1, AR, NMNAT1, FKBP5, STRN, TCTN1, IGFBP5, GLP1R, TNIP2, GEM, MTPAP, MRPL15, DNAJC2, BCL2L1, SNRPF, DUSP4, AVPR2, TYK2, FBXL19, HOXC8, LGALS7, KAT2A, BTK, OASL, CBS, PLEKHA4, CEBPB, SRSF12, CDKN1B, GAPDHS, NUCLEOLIN, H3-4, RNF126, PSMD10, CCDC85B, POLR2K, MGAT5B, SPDL1, EIF5, CDC34, DYNC1I1, IDS, RMND5A, CAMK2A, PRDM16, APOE, PRNP, SEC22A, YTHDC1, DLG4, MED14, WBP4, LMO1, GAA, ABI1, RHOH, EPAS1, SYP, MALSU1, FASTKD3, INSIG1, FRS3, CCDC59, MTF1, POLR2D, MRPS10, KIFC3, FAXC, CENPM, MED11, PTPN23, MAEA, FLCN, LZTR1, PIP4K2C, AGO4, SNAI1, CPAP, UBE2A, ATXN7, TSSC4, KRTAP1-1, SLC15A3, ZNF281, SOCS1, PXMP2, CD6, MGARP, SH3PXD2A, GADD45GIP1, NCKAP1, LAGE3, SRSF11, FARS2, DPYSL2, MRE11, AP3S1, CCDC120, VASP, VARS1, PAXIP1, TSPYL1, L3MBTL1, SORBS3, H2AC8, FECH, FAM209A, SKI, TERF2, H2BC5, THRA, MRPS21, CDK11B, FGF11, HAL, ATXN1L, GTF3C4, COPS3, KCNE3, RHOXF2, PPP1CB, SLC60A1, KRT34, POF1B, TAF6L, TRIM14, CDC5L, ISG15, CDC40, TAF10, H2BC26, DNMT3B, RFC3, EED, ZNF609, NKX2-1, NAP1L4, CTBP2, PTPRO, MBD2, UHRF1, WASF2, CTDP1, FLNA, EIF4A2, MRPL18, HMGA1, HSPB2, NHSL3, TAL1, EYA2, TNK2, RPUSD4, MAP1LC3A, IL13RA2, MNAT1, KLRG2, HRAS, PINK1, CD2AP, ILK, RPS6KA2, MED8, CATSPER1, TSNAX, UBA5, CIC, PHF11, MAGEB2, CDC7, MDM4, PPP6C, EIPR1, HUS1, TUBA1A, EP400, CNR2, MRPS18B, DUSP16, DHX16, GFAP, ING5, MED9, NPRL3, HSD3B7, GLI4, HBP1, BNIP3, NSD3, ING1, ERRFI1, S100A4, CNOT11, RCOR3, VPS37C, HNRNPA0, EZH2, CYC1, FTL, PAICS, IMPDH1, GNAI1, KRT6A, PSMG3, TBL1XR1, HOXB5, H2BC9, WDR26, PARP2, MED20, IQGAP3, SLC25A51, KRTAP10-8, NFKBID, GSTP1, IMP4, SERPINB3, SMARCD2, MFHAS1, MTG2, SUPT6H, CCDC102B, RRP1, FBXO2, RFC5, RYK, ITSN1, PNMA8A, RANBP9, GATB, VENTX, SHARPIN, MBD3, HAP1, LATS1, SMAD4, MCMBP, TRIM39, TMEM86B, ESRRB, VTN, MAGOHB, NDUFB3, HDAC5, MRPS31, RBBP5, CKAP2, CEBPA, NFYC, BTRC, SGF29, PPIL4, PSMD5, MTIF3, POLR2H, ZMYND19, POLR3D, SMARCC2, TMEM74, ANK3, GAB2, TAF5L, POLR2J, MED31, SKIC8, MED27, EHBP1, MAP3K1, ZNF622, ESR1, INS, UBE2V1, AURKAIP1, MRPL13, NTNG1, SRGAP2, SNU13, GPS2, IRS1, POLR1C, RHOQ, ACTA2, CBLN4, TEAD2, TLX2, KRTAP10-5, DISC1, HIF1AN, LPAR2, APPBP2, SHANK3, FEV, MRPL42, FABP5, KLF12, PTPN12, LHX1, MRPL39, P2RY2, ASIC4, FOXQ1, BCL6, LAMP3, CUL7, DOK2, PDCD4, CAMK2D, KLRC1, RBBP6, PPP1R18, RANBP10, FATE1, FZR1, CD74, TRIM29, MYEF2, MCAT, UBE2D1, ASH2L, ZNF638, KDM6A, API5, TSGA10IP, FOS, PURB, NCOA2, NRAS, TSPAN15, SOHLH1, MKRN1, SOX6, MRPL52, CHAMP1, GNG8, BRD3, PPP4R2, MRPL50, TADA3, CCL3, PTGER3, LGALS9, ERCC3, TXLNB, COMTD1, BCL7A, IFT38, VASN, SNAPIN, BRD9, NUPR1, UBE2I, NFS1, GEMIN4, HDAC1, NOD2, PAF1, TMEM216, ABI2, SUDS3, POLR3H, MTA2, LNX1, TRIB3, LIG3, BCL2, IFT57, TUBA4A, OTX1, PRKAR1B, SP1, TCEANC, COQ9, POT1, ETAA1, TUBA1C, ASCC2, FIS1, KRT16, SULT1C4, ZBTB47, ST6GALNAC6, SCARB2, ZNG1A, ATIC, PRKCE, ALPP, TP73, UBE2L3, PSPC1, IGLL5, ASPM, IL5RA, BANP, GSN, NUDT21, MAP1B, RPS29, PNKP, HDAC6, IMMP1L, UBASH3B, KRTAP19-7, CHCHD1, IVNS1ABP, MED10, EPS15L1, TXNDC9, IFITM3, RFXANK, FOXO1, USP37, FAF1, GNB2, MTMR4, ESS2, CLEC12B, CXCR4, ZBTB7A, EDN3, CHD4, TRIM23, WDR74, KSR1, GFI1B, PLCD3, IGSF8, SRSF2, SUPT5H, MRPL22, DNAJC5, RIN3, NPRL2, DUSP22, CPLX4, SNRNP40, MRGBP, MAX, CRY2, SKP2, DAXX, APOO, TNKS, SMARCD3, MED25, LEO1, PDGFRA, UTP23, HDAC7, MAFB, GATA2, PMF1, SMARCAD1, ZGPAT, SMAD7, DYNC1LI1, SPTA1, TADA2A, PSMD13, GADD45A, IL7R, KRT40, DCAF8, RET, QRICH1, CARD10, GRAP2, PPP3CA, SCGB2A1, NDUFB5, CHMP4C, EIF4G1, NIPAL1, HCST, KAT6A, S100A6, TKT, PRR20A, PRKN, UBE2E2, ISLR, BRPF3, MED30, KRTAP10-7, ANAPC15
Column: 12859_2024_5690_MOESM2_ESM.xlsx-S4-Unnamed_3

Paper: PMC10874019 (part 1 of 2)
